Paper: PMC11848317
Gene lists read by software from the paper's tables and supplementary files (Rummagene). Names were converted to human gene symbols, whatever the organism studied; row order is not kept.

Column: pnas.2416885122.sapp.pdf-25-Unnamed_1
Genes (18): APLP2, CASP8, UVRAG, MECOM, AXDND1, DHFR, MAMLD1, C2CD3, HLA-F, CCSER1, RPGRIP1L, LINGO2, GGH, RCAN2, TINAG, PTPN4, RCBTB1, PISD

Column: pnas.2416885122.sapp.pdf-26-MTG1
Genes (21): GSE1, STARD6, SNRPN, ACTA1, LRRC4B, DCC, PRKX, METAP1, CLEC12A, ADGRV1, IGHMBP2, MED16, FAM227B, ITGB1, ANK3, ZNF679, ANK2, SYNE2, MSRA, CD2AP, MAML3

Column: pnas.2416885122.sapp.pdf-27-ENOX1
Genes (24): RORA, ELL, ANKS1A, ST8SIA5, FKBP8, EXOC6B, ANK3, ADGRG3, ANKRD50, TSPAN12, DPF1, SNX27, C9, NOTCH1, ZNHIT6, ENGASE, PLD5, PEX5, TGFB3, CRB1, PTCH2, MOB2, OAZ3, GTPBP3

Column: pnas.2416885122.sapp.pdf-28-TUBGCP4
Genes (22): TRAPPC8, AIFM2, SPATA6, ANKRD33B, ZNF516, PDE4C, PLEK, CYP26C1, NME8, PLCL1, SYNDIG1, EIF3C, SHANK2, GREB1, CAB39L, GFRA2, OTOGL, PLA2G2E, IQSEC1, ABCA10, NUP93, SNX29

Column: pnas.2416885122.sapp.pdf-29-FAM120C
Genes (20): NGB, MMAB, MYO5A, NPEPPS, COPG2, FER, ARFGEF1, CCDC66, FKBP11, PTCD1, ITPR2, PPARGC1B, RAB20, KLHL27, CD38, TRAK1, UIMC1, PRKCB, HOOK3, FAM120C

Column: pnas.2416885122.sapp.pdf-30-ZFYVE9
Genes (19): PALM2AKAP2, RNGTT, PCDH15, NEXN, PARN, KDM4C, RPP14, CCDC60, FMR1NB, RPS6KC1, TMPRSS5, C10orf105, MYL10, CDK5RAP1, SGSM3, WDR70, SULT1B1, CACNG3, ADGRF3

Column: pnas.2416885122.sapp.pdf-31-NDUFAF5
Genes (24): SESN1, TNS3, PJA2, ABAT, TNK2, INTS9, ABHD6, TOM1L2, CCDC38, HGSNAT, ACTL8, KALRN, VWA8, CEACAM8, PDE4D, SELENOM, ARHGEF10, ESCO1, SEC63, ABL2, EIF3C, DMD, FRAS1, DNAJC25

Column: pnas.2416885122.sapp.pdf-32-FAM182B
Genes (21): ACSL3, ORMDL3, DLG3, MCTP1, IFT81, LRP2, PPP4R3B, GABRA2, ABCB5, NIPBL, RGSL1, ELMOD1, TBCD, PPARG, UGT1A3, PDE11A, FXYD7, ZNF746, AIG1, RPS23, C15orf40
